Paper: PMC4059866
Gene lists read by software from the paper's tables and supplementary files (Rummagene). Names were converted to human gene symbols, whatever the organism studied; row order is not kept.

Column: cjc-33-06-285.pdf-4-GADD45A
Genes (8): GTF2H2, BRCA1, DMC1, SMC1A, SUMO1, ATM, ANKRD17, CCNH

Column: cjc-33-06-285.pdf-4-MAP2K6
Genes (7): GTF2H1, TP73, ERCC1, MRE11, ATRX, SESN1, RAD1
